Gene lists read by software from the paper's tables and supplementary files (Rummagene). Names were converted to human gene symbols, whatever the organism studied; row order is not kept.

Genes (15): AKR1C3 ALCAM CALML5 CFAP36 CHMP4A CRK D2HGDH DIABLO ID1 ITM2B MAOA MARCKS NOL11 STX12 ZNF446
Column: oncotarget-09-20979.nxml--Unnamed_1
Caption: microarray analysis of MCF-7/Wnt5a cells and control cells. We identified several genes upregulated (Table **3**)  Genes up-regulated by expression of Wnt5aGene symbolID1MAOAALCAMAKR1C3MARCKSCALML5NOL11STX12CCDC104ITM2BCHMP4AD2HGDHCRKDIABLOZNF446

Paper: PMC5940389
